Gene lists read by software from the paper's tables and supplementary files (Rummagene). Names were converted to human gene symbols, whatever the organism studied; row order is not kept.

Genes (13): ALKBH5 HNRNPA2B1 HNRNPC METTL14 METTL16 RBM15 VIRMA WTAP YTHDC2 YTHDF1 YTHDF2 YTHDF3 ZC3H13
Column: v1.xml-TABLE_1-Typology

Genes (8): ALKBH5 FTO IGF2BP2 IGF2BP3 METTL14 METTL3 YTHDF1 YTHDF2
Column: v1.xml-TABLE_2-Regulator

Genes (14): ADRB1 CCND1 CES2 CTNNB1 DDIT4 FASN HSPD1 JAK1 JAK2 LCAT MTCH2 MYLK PNPLA2 RETREG1
Column: v1.xml-TABLE_2-Target

Genes (5): FTO METTL14 METTL16 METTL3 RBM15
Column: v1.xml-TABLE_3-Regulator

Genes (9): ACSS3 CIDEA CYP2B6 DDIT4 DGCR8 NLRP3 RNF5 SCD SLC7A11
Column: v1.xml-TABLE_3-Target

Genes (9): ALKBH5 FTO IGF2BP1 METTL14 METTL3 VIRMA WTAP YTHDC1 YTHDF2
Column: v1.xml-TABLE_4-Regulator

Genes (20): ACSL4 AKT1S1 CXCR4 FOXM1 HDGF HMGB1 JAK2 MCU MRTFA NLRP3 NPC1L1 NR4A3 ROCK2 SLC7A11 SPHK1 STAT1 TRAF1 TXNIP UCHL1 UCHL5
Column: v1.xml-TABLE_4-Target

Paper: PMC13668549
